Paper: PMC5356266
Gene lists read by software from the paper's tables and supplementary files (Rummagene). Names were converted to human gene symbols, whatever the organism studied; row order is not kept.

Column: 13045_2017_438_MOESM1_ESM.xlsx-Selected_mutations_2016_08_22-Genes
Genes (44): RHOA, IDH1, STAT6, PAX5, KLHL6, EBF1, XPO1, RELN, B2M, MYD88, GNA13, PRDM1, CD79B, KRAS, CREBBP, EP300, TP53, TNFAIP3, PIK3CD, IRF4, JAK2, BCL10, CARD11, ATM, PIM1, TET2, PTEN, MYC, FOXO1, IKZF1, MCL1, SGK1, PIK3R1, BTG1, SOCS1, NOTCH1, KMT2D, U2AF1, NOTCH2, BCL2, KMT2C, PTPN1, EZH2, H1-2

Column: 13045_2017_438_MOESM1_ESM.xlsx-Selected_mutations_2016_08_22-genename; 13045_2017_438_MOESM1_ESM.xlsx-Supplementary_table_2-Unnamed_4
Genes (45): B2M, KLHL6, NOTCH1, U2AF1, NOTCH2, GNA13, BCL2, EZH2, CD79B, TP53, TET2, CREBBP, BTG1, RHOA, PRDM1, SGK1, SOCS1, TNFAIP3, RELN, MYC, IRF4, JAK2, KMT2C, MCL1, PIK3R1, IDH1, XPO1, PTEN, PAX5, ATM, MYD88, FOXO1, STAT6, PIK3CD, PIM1, PTPN1, BCL6, H1-2, EP300, KRAS, CARD11, IKZF1, BCL10, KMT2D, EBF1
